Paper: PMC8498858
Source: Rummagene, which extracts columns of genes from supplementary tables. Genes are given as human symbols even where the study used another organism, and not in the table's order.

Column: ADVS-8-2101447-s006.xlsx-List_of_DEGs_in_HIs-Unnamed_6
Caption: exhaustion markers LAG3, PDCD1, TIGIT, and HAVCR2 [ 21 ] (Figure 1C; Figures S1F,G, **S2**)  Supplemental Table 2  Click here for additional data file
Genes (305): ABHD17A, ABI3, ACTB, ACTG1, ACTN1, ACTN4, ADGRG1, ADRB2, AHNAK, AIF1, ALOX5AP, ANXA1, ANXA2, ANXA5, ANXA6, APMAP, APOBEC3G, AQP3, ARHGDIB, ARID5B, ARL4C, ARL6IP1, ARPC1B, ARPC2, ARPC5L, ASCL2, ATP2B1, B2M, BATF, BEX3, BIRC3, C12orf75, C1orf21, C1orf56, CALM1, CALR, CAP1, CCL4, CCL5, CCR10, CCR6, CCR7, CD2, CD247, CD27, CD300A, CD320, CD3D, CD3G, CD52, CD53, CD63, CD74, CD84, CD8A, CD8B, CD99, CDK2AP2, CEBPD, CFL1, CHST12, CLDND1, CLEC2B, CLIC1, CLIC3, CMC1, CNN2, CORO1B, COTL1, CRIP1, CRIP2, CST7, CTSA, CTSC, CTSD, CTSW, CX3CR1, CXCR3, CXCR6, CYBA, CYRIB, DBI, DHRS7, DOK2, DPP4, DUSP1, DUSP2, DYNLL1, EFHD2, ELOVL5, EMP3, EOMES, EZR, F2R, FANK1, FCGR3A, FCMR, FCRL6, FGFBP2, FGR, FHIT, FKBP11, FLNA, FOXP1, FOXP3, FXYD5, FYN, GAPDH, GBP5, GLIPR2, GLRX, GNG2, GNLY, GNPTAB, GPR171, GPR183, GPR65, GSTK1, GSTP1, GYG1, GZMA, GZMB, GZMH, GZMK, GZMM, HCST, HLA-A, HLA-B, HLA-C, HLA-DPA1, HLA-DPB1, HLA-DQA1, HLA-DQB1, HLA-DRA, HLA-DRB1, HLA-DRB5, HMGB2, HNRNPH1, HOPX, HPGD, ID2, ID3, IDH2, IFITM1, IFITM2, IL10RA, IL2RA, IL32, IL6ST, IL7R, IQGAP1, IRF1, ISG20, ITGAL, ITGAM, ITGB1, ITGB2, ITM2C, JAML, JPT1, KLF6, KLRB1, KLRC1, KLRC2, KLRC3, KLRD1, KLRF1, KLRG1, KLRK1, LCP1, LEF1, LGALS1, LGALS3, LILRB1, LIME1, LIMS1, LITAF, LPCAT1, LRRN3, LSP1, LST1, LTB, LYAR, LYST, MAF, MAL, MATK, MBP, MSN, MYBL1, MYL12A, MYL12B, MYL6, MYO1F, MYO1G, NCF4, NCOR2, NCR3, NDUFB7, NELL2, NHERF1, NKG7, NOSIP, NUCB2, OPTN, OSTF1, PBXIP1, PDIA3, PEPD, PFN1, PHACTR2, PI16, PIK3IP1, PLAAT3, PLAAT4, PLAC8, PLEK, PLEKHF1, PLP2, PPIB, PPP1CA, PPP1R18, PRDX1, PRF1, PRKCB, PRSS23, PSMB9, PTGDR, PTGDS, PTMS, PTPN4, PTPRC, PTPRCAP, PYHIN1, RAP1B, RASSF1, RCSD1, RGS10, RHOC, RPL22, RPLP0, RPS13, RTKN2, RUNX3, S100A10, S100A11, S100A4, S100A6, S100B, S1PR5, SAMD3, SAT1, SCP2, SELL, SH2D1A, SH2D2A, SH3BGRL3, SHMT2, SIT1, SLAMF1, SLC4A10, SLFN5, SMCHD1, SPN, SPOCK2, SPON2, SRGN, STAM, STOM, SYNE2, SYNGR1, SYTL3, TAGLN2, TBC1D4, TBX21, TCF7, TGFBR3, TIGIT, TIMP1, TLE5, TMIGD2, TMSB4X, TNFRSF1B, TNFRSF4, TPM4, TPST2, TRABD2A, TRADD, TSHZ2, TSPO, TTC38, TTC39C, TXN, TYROBP, UBB, UBC, VIM, XBP1, XCL2, YWHAQ, ZBTB16, ZBTB38, ZEB2, ZFP36L2, ZNF683

Column: ADVS-8-2101447-s006.xlsx-List_of_DEGs_in_B-ALL_patients-Unnamed_6
Caption: exhaustion markers LAG3, PDCD1, TIGIT, and HAVCR2 [ 21 ] (Figure 1C; Figures S1F,G, **S2**)  Supplemental Table 2  Click here for additional data file
Genes (613): ABI3, ACP5, ACTB, ACTG1, ACTN1, ACTN4, ACTR3, ADAM8, ADGRE5, ADGRG1, ADRB2, ADTRP, AGPAT4, AHNAK, AIF1, ALOX5AP, ANP32B, ANP32E, ANXA1, ANXA2, ANXA4, ANXA5, AOAH, AP2S1, APMAP, APOBEC3C, APOBEC3G, AQP3, ARHGDIB, ARID5B, ARL4C, ARL6IP1, ARPC1B, ARPC2, ARPC3, ARPC5, ARPC5L, ASCL2, ASPM, ATP5F1B, ATP5F1C, ATP5IF1, ATP5MC3, ATP5MF, B2M, BATF, BAX, BIN2, BIRC3, BIRC5, C11orf98, C12orf75, C1orf162, C1orf21, CADM1, CALM3, CALR, CAP1, CAPZB, CARD16, CARHSP1, CASP1, CBLB, CBX3, CCDC107, CCDC167, CCL4, CCL4L1, CCL5, CCNA2, CCNB2, CCNH, CCR6, CCR7, CD160, CD2, CD247, CD27, CD28, CD300A, CD320, CD38, CD3D, CD4, CD40LG, CD52, CD55, CD58, CD6, CD63, CD69, CD70, CD74, CD82, CD84, CD8A, CD8B, CD99, CDC20, CDC42EP3, CDCA7, CDK2AP2, CDKN3, CEBPD, CENPF, CENPM, CERK, CES1, CFL1, CHCHD2, CHI3L2, CHST12, CKLF, CKS2, CLDND1, CLEC11A, CLIC1, CLIC3, CLSPN, CLTA, CMC1, CNN2, COLQ, CORO1A, CORO1B, COTL1, COX5A, COX6A1, COX6B1, COX8A, CPNE2, CRIP1, CRIP2, CSK, CSRNP1, CST7, CTLA4, CTSB, CTSC, CTSD, CTSW, CX3CR1, CXCR3, CXCR4, CXCR6, CYBA, DBI, DDIT4, DECR1, DEK, DENND2D, DHFR, DHRS7, DNM2, DOK2, DPP4, DSTN, DUSP1, DUSP2, DUT, DYNLL1, EEF1A1, EEF1B2, EEF1G, EFHD2, EIF3E, EMP3, ENO1, EOMES, ERN1, EZH2, EZR, F2R, FABP5, FAS, FASLG, FCGR3A, FCMR, FCRL3, FCRL6, FGFBP2, FGR, FKBP11, FKBP1A, FLNA, FOS, FOXP3, FTH1, FXYD2, FXYD5, FYB1, FYN, GABARAPL1, GALM, GAPDH, GBP1, GBP2, GBP5, GIMAP4, GINS2, GLIPR2, GLRX, GLUL, GNAI2, GNG2, GNG5, GNLY, GPR183, GPR65, GPRIN3, GSTK1, GSTP1, GTF3C6, GYG1, GZMA, GZMB, GZMH, GZMK, GZMM, H1-2, H1-5, H2AC14, H2AX, H2AZ1, H2AZ2, H3-3A, H3-3B, H4C3, HAVCR2, HCST, HERPUD1, HLA-A, HLA-C, HLA-DMA, HLA-DPA1, HLA-DPB1, HLA-DQA1, HLA-DQB1, HLA-DRA, HLA-DRB1, HLA-DRB5, HMGA1, HMGB1, HMGB2, HMGN2, HMOX1, HNRNPA2B1, HNRNPF, HNRNPLL, HOPX, HPGD, HPRT1, HSP90AA1, HSPA1A, HSPD1, ICOS, ID2, IDH2, IFI16, IFI27L2, IFITM2, IFNG, IFNGR1, IFT25, IKZF2, IKZF3, IL10RA, IL18RAP, IL2RA, IL2RB, IL2RG, IL32, IL6ST, IL7R, ISG15, ISG20, ITGAL, ITGAM, ITGB1, ITGB2, ITM2A, JAML, JPT1, JUN, JUNB, KIR3DL2, KLF6, KLRB1, KLRC1, KLRC2, KLRC3, KLRC4, KLRD1, KLRF1, KLRG1, KLRK1, LAG3, LAIR2, LAT, LBR, LCP1, LDHA, LDHB, LDLRAP1, LEF1, LGALS1, LGALS3, LILRB1, LIMD2, LIME1, LIMS1, LITAF, LMNB1, LPAR6, LSP1, LST1, LTB, LTK, LY6E, LY96, LYAR, LYST, MACROH2A1, MAF, MAL, MAP3K8, MAP4K1, MAPK1, MATK, MBP, MCL1, MCM3, MCM5, MCM7, MKI67, MMADHC, MRPL10, MRPL23, MRPL51, MSN, MT1E, MT2A, MTHFD2, MYBL1, MYC, MYL6, MYO1F, MYO1G, NAP1L1, NASP, NCF4, NCOR2, NCR3, NDFIP1, NDUFB3, NDUFB8, NDUFB9, NDUFV2, NELL2, NFKBIA, NHERF1, NKG7, NPDC1, NR4A2, NUCB2, NUDT1, NUDT21, NUSAP1, OAZ1, ODF2L, OPTN, OXNAD1, PARK7, PARP8, PASK, PAXX, PBXIP1, PCLAF, PCNA, PDCD1, PDCD4, PDE3B, PFKL, PFN1, PGAM1, PHF19, PIK3IP1, PIK3R1, PIM2, PIM3, PKM, PLAAT4, PLEK, PLP2, PMAIP1, PNP, POMP, POP4, PPIA, PPM1G, PPP1CA, PPP1R12A, PPP1R18, PPP4C, PRDM1, PRDX1, PRDX3, PRF1, PRKCH, PRNP, PRSS23, PSMA2, PSMA4, PSMA5, PSMA7, PSMB10, PSMB2, PSMB3, PSMB6, PSMB8, PSMB9, PSMD8, PSME2, PTGDR, PTGER2, PTMS, PTPRCAP, PTTG1, PVRIG, PYCARD, PYHIN1, RAB18, RAB27A, RAC2, RAN, RANBP1, RAP1B, RASSF1, RBX1, RGS1, RGS10, RHOB, RHOC, RNASET2, RNF167, RNF213, RNF214, RORA, RORC, RPA3, RPL10A, RPL11, RPL13, RPL22, RPL30, RPL32, RPL34, RPL35A, RPL36A, RPL37, RPL38, RPL39, RPL5, RPL9, RPLP2, RPS12, RPS13, RPS14, RPS18, RPS21, RPS23, RPS25, RPS26, RPS27, RPS27A, RPS27L, RPS28, RPS3A, RPS4Y1, RPS5, RPS6, RPS8, RRM2, RTKN2, S100A10, S100A11, S100A4, S100A6, S100B, S1PR4, S1PR5, SAMD3, SARAF, SASH3, SAT1, SATB1, SELL, SELPLG, SERPINB1, SESN1, SET, SFPQ, SH2D1A, SH3BGRL3, SHMT2, SIRPG, SIT1, SKA2, SKAP1, SLAMF1, SLAMF7, SLBP, SLC25A3, SLC25A5, SLC4A10, SMC2, SMC4, SNAP47, SNRPB, SNRPD1, SNRPF, SNRPG, SPINT2, SPN, SPOCK2, SPON2, SRGN, SRSF9, STAM, STK17A, STMN1, STOM, SUB1, SUMO2, SUSD3, SYNE1, SYTL2, TAGLN2, TALDO1, TAP1, TBC1D4, TBX21, TC2N, TCF25, TCF7, TERF2IP, TGFB1, TGFBR3, TIGIT, TIMD4, TIMP1, TK1, TKT, TLE1, TMEM123, TMIGD2, TMPO, TMSB10, TNFAIP3, TNFAIP8, TNFRSF18, TNFRSF1B, TNFRSF25, TNFRSF4, TNFRSF9, TOP2A, TOX, TPI1, TPM4, TPST2, TPT1, TPX2, TRABD2A, TRADD, TRIB2, TSC22D3, TSEN54, TSHZ2, TSPAN2, TTC38, TUBA1B, TUBA1C, TUBB, TUBB4B, TWF2, TXN, TXNDC17, TXNIP, TYMS, TYROBP, UBE2A, UBE2C, UCP2, UGP2, USP15, VDAC1, VIM, WDR1, WIPF1, XBP1, XCL1, XCL2, YBX1, YWHAE, YWHAH, YWHAQ, ZBTB16, ZEB2, ZFP36, ZFP36L2, ZNF683, ZWINT, ZYX
